Paper: PMC9254501 (part 2 of 9)
Gene lists read by software from the paper's tables and supplementary files (Rummagene). Names were converted to human gene symbols, whatever the organism studied; row order is not kept.

Column: mmc5.xlsx-AS_events_s2_vs_s1-s2_s1_A3SS_significant
Caption: Table S5
Genes (1895): SH2D3A, ESRP1, WDR47, BMAL2, CAB39L, ZNF493, PDE1B, SCRIB, PABPC4, UBA3, MARK3, RPS3, AP1G1, POLK, ZNF419, DMTF1, ATP6V1B1, ELMOD3, CD22, KLC1, SORBS2, DIAPH2, DSC2, ZBTB14, ANKRD36B, PLXNB2, ALKBH5, ZNF121, KIF9, PPP2R5C, DOCK6, LAT2, PLK3, ABLIM2, SREBF2, RGL3, WT1, ADGRG2, MSANTD7, BCL2L13, VWDE, DRC12, GOLGB1, STARD9, SHKBP1, BTBD3, PRKCG, MOK, REPIN1, MDM2, MAP3K9, WNK1, MTHFD2L, PNCK, FLNB, ARFGAP2, YAF2, BPTF, HYAL3, MRPL42, VPS33B, CDKL2, TUBD1, GRHL3, CCDC91, SUPT20H, HSF4, CCNE1, MCM8, PLS3, SERGEF, CNTNAP3, PROCR, COLGALT2, SLX1B, CHCHD6, CLDND1, KLK10, NUBPL, ZKSCAN5, TJP1, INPP5K, FLOT2, GAK, CFAP96, KMT2A, DOCK11, CYB5R5, CARNS1, C20orf96, LAG3, SZT2, COA1, ELOVL1, PPP6R2, CEACAM19, SMARCC2, EFHC1, MICAL1, LARP1B, SCAPER, HNRNPA2B1, ATP2C1, PPP4R4, GGA1, SYTL1, SRRT, JAML, BBS1, TFAP2E, STAG2, MAPKAP1, ZNF561, ZMYND8, RPS6KB1, EPSTI1, TMEM44, PDPR, TMEM176A, OFD1, TARBP2, HEXD, AFTPH, HEATR6, GTPBP1, PRKRA, JAG1, FAM221A, RABL3, PLEKHH3, RBM39, RNF121, AP2M1, CKMT2, ABTB1, ING4, ST6GAL1, NT5DC4, PCSK4, MYNN, EI24, RFWD3, DLG1, SMARCD3, ATG4D, RELCH, CUX1, ATG16L2, ANXA2, MISO1, NRL, SNAP25, DISC1, FANK1, NUP98, DPY30, NFAT5, NDUFAF2, MIF4GD, FBXO38, PIGA, SAA1, DMTN, IKBKG, RGS5, GLI4, CLOCK, DDX46, ATG9A, ZNG1C, IL4I1, TMEM147, GSR, SPIN3, CEP290, C4orf33, MROH6, CDKL1, OPTN, COX6B2, CEACAM1, MON2, MST1, NTAN1, GLCCI1, TIAM2, CCDC120, PILRB, FAXDC2, PPARA, NME4, PSTK, RAET1G, PTK2B, UNK, MYH7B, CIZ1, UTP4, UBE2J2, ZDHHC1, PLEKHB1, PFN4, FIP1L1, NAA20, PHF1, CCDC171, RPH3AL, EIF3A, SPIDR, ACACA, HSD17B4, RAD51AP1, ABHD5, TRIM16, SS18, GRM4, ZNF185, MPHOSPH8, GATD3, ACSL6, KATNIP, DGKA, CCNYL1, NCKAP5L, ERLIN1, SYNGR2, LOC102724594, VEGFA, WARS1, ESM1, BRPF3, ANKRD29, CACNB1, MRPL47, ZNF160, TKT, ZNF691, RFC5, NUDT17, RUNX2, ZNF780B, ABI1, SSBP3, TMEM52, TPCN1, MLPH, MNMIP1, MRPL43, TNS3, RAD51, ISYNA1, CFAP61, TRAF3, ACBD5, INTU, POFUT2, KYAT1, TDG, NUDT13, RFT1, RCAN3, RUFY1, DMPK, DPH7, TTF2, NF1, SDR39U1, FAM13A, ZNF782, ZFP30, LASP1, DCLK2, DYSF, FAHD2B, MED15, ZNF708, PSRC1, KCNG1, RIPOR3, PBX4, ZNF615, ST3GAL3, ZNF410, RNF213, NHERF2, ZBP1, SYNE4, SBF2, GANAB, ZCWPW1, PEAR1, SLC38A1, CLEC4M, NBPF26, PPM1K, PDPK1, PIWIL4, CLTCL1, TMEM39B, ZNF274, CUTC, FLT3LG, STAT2, HDGFL3, CACNA2D4, FXYD6-FXYD2, CCNI2, STAMBPL1, FGFR1, CFAP119, BAIAP3, NAPEPLD, SELENBP1, TRERF1, PRDM5, PAM, TPM2, GALK2, ENOSF1, PCNX1, ARMC10, SLC67A1, SLC25A39, MTRF1L, ALDH3A2, PHRF1, ACBD4, APAF1, ZNF791, CLDN15, LGI4, PPP1R1C, CAST, SLAIN1, PISD, ZNF2, TCEAL8, HMBOX1, DRC3, CNOT8, EIF4G1, ANKRD13A, ZNF333, R3HDM2, C2CD5, FANCI, RBFOX2, GGCX, FGD3, ALG13, DENND2B, ADAM15, ST3GAL6, BROX, PYM1, RACGAP1, RAB3GAP1, C14orf93, ARHGEF11, RIPOR1, CDHR3, TASOR2, CD44, GPR137, UMAD1, ARMCX4, QKI, ACP1, NIPSNAP2, OTUD3, GGA3, CDK16, HIPK3, POLD1, NSMAF, CMC2, NR4A2, MED13L, ZNF317, SHROOM1, BTN2A2, SLMAP, TSFM, TFF3, TMUB2, NYAP1, PALM, NRG4, SEPTIN9, ZNF839, ARIH2, IRF7, RCHY1, WIPF2, ADGRB2, RHBDL1, EYA3, VOPP1, C2orf92, ZNF736, ABCG1, RSRP1, LMF2, MGA, PRDX5, HAP1, MEGF6, PARP6, NPAS2, RC3H2, JOSD2, SLCO4A1, ZNF778, KCTD17, GALNT11, CTSB, LRPPRC, PLEKHA4, PGAP3, AMT, PKD1L2, CANT1, ZNF266, MR1, GSTM4, PRKAR1A, LETM2, CTCFL, CHRNB4, LRRFIP2, CBFB, TMEM230, KMT5A, FANCL, MYO1B, MTERF4, BUD23, ITGAM, CXXC1, TMCO4, ESYT3, TEX264, DBI, ICMT, GLS2, LTB4R2, IKZF4, CNEP1R1, ABHD6, RGMA, FAM193B, DDX42, MYO15B, LARP4, EMID1, ESAM, MMAB, CEBPZOS, IGFN1, SIGLEC6, TH, MPPE1, CD8A, TTLL9, DOCK1, COASY, CDK11A, BOC, HMGA1, CDR2, SANBR, RTN2, SIMC1, DNAJC17, XPO6, IFTAP, CIBAR1, CFAP69, ZNF133, CS, CCM2L, CLIP1, ZNF711, SAMD4B, WDR73, TLE3, ENTPD8, ATG7, SERF2, ZFAND5, CRYZL1, DYRK4, ABHD11, GUK1, SDCCAG8, SLU7, MEIS2, MIPOL1, PAX5, B3GAT1, TNK2, PPP6R3, ARK2N, SLC16A6, PHACTR4, CENPT, TOP6BL, CATSPER3, DPP3, NEIL1, UBE2V1, KSR1, RPS6KL1, POLM, TTC8, SNX10, ARL13B, FLVCR2, TFDP1, CCDC138, EVA1A, SPMIP5, PSPH, MUC1, FXYD3, TSNARE1, TMEM218, LIPE, PITPNM2, IL15RA, RTF2, FAM3B, FAM131B, SLC20A1, NUDT7, GATAD2A, ARHGAP32, PSMC3IP, SYNRG, NAT1, WBP1, ZNF254, TOGARAM1, GPR155, SLC7A7, ANKMY1, GTF2H1, SAMD4A, ZNF234, PARP16, MAPK11, RER1, LSM14A, AFDN, SYTL3, CARMIL2, FHOD3, MAP3K7CL, MYEOV, STX17, UBAP2L, PHF14, RARS2, QARS1, GATD1, RUVBL2, SIRT7, ZNF749, SELENOP, SEPTIN7, CAPN8, TMEM120A, CELF1, EPOR, SORBS3, CLCN5, LTK, COPZ1, LRRC37B, MPP2, KCNH3, SPAG9, GSN, RANGAP1, NAA40, SLC17A9, RETREG3, SEC31A, ZNF462, NDEL1, NSF, TATDN3, OGFOD2, PTPRH, CATSPER2, PLAG1, RACK1, TULP3, MAP2K3, B4GALT3, BTBD2, COBLL1, GPAT2, BIN1, MBNL2, ZNHIT1, SCGB2B2, LCN10, IL16, DNAH1, ATOSB, NSRP1, ZBTB44, PDK1, SPATS2, GAPVD1, CNOT2, MCEE, UBE3C, GSTO2, DUSP19, ABCD4, GEMIN4, COL9A3, CD63, EZH2, ANAPC5, RASSF4, PTBP2, ABCC10, ZFX, BABAM1, DUS4L, SMARCA2, TTLL13, ZNG1B, ACSL4, RELA, NT5C2, ADAMTS7, TRIM66, TRIP10, GALNT6, SPOP, ZNF155, TIRAP, ABCB4, ADAM22, COL16A1, PLAGL1, SLC9A5, CAPN15, AKT2, ZNF816, AOPEP, KLHL24, TOP1MT, METTL23, USP53, ADAM10, CEP131, DNHD1, IZUMO4, PRPSAP2, SLC68A1, NABP1, RASGRF1, EVPL, FAXC, SERPINA1, PRR5, DRC4, TSPOAP1, UHRF2, METTL21A, SRGAP3, PPFIA3, OAT, ZC3H8, LCA5L, LRRFIP1, NUMA1, PORCN, ZNF860, CCDC188, CDKN2A, BOD1L1, NME6, GPATCH8, BPGM, GPCPD1, SUB1, NCOA3, SFI1, UROS, C6orf52, RABGEF1, ELF2, PLEK2, ZBED1, ASAH1, TMEM43, KMT2E, NAB2, CCDC57, NF2, RNF38, PHLDB1, CCDC77, OSBPL3, ZNF276, NCAM1, CCDC191, RHBDD1, KRT15, KAZALD1, ERP44, ATP9B, XAF1, ASXL1, ASNS, CTSA, LYPD6B, GRINA, WDR90, PDLIM2, SPATA6, MYL6, PAFAH2, SNRK, CMKLR1, BAZ2B, DLD, SLC25A10, PTK2, FUBP1, RTBDN, CEP162, HNRNPH1, SOCS7, HMG20B, GRN, CAMSAP1, AURKB, PRKAR2B, TGFBR1, PLCB4, PSME3IP1, EEF1AKMT3, APEH, CARMIL3, HAT1, LTBP3, PPP1R14D, MIB2, PSMA4, DALRD3, CDCA3, TMEM255B, MUS81, DNMT3B, IRF3, NBPF12, KLRG1, CALB1, RNF167, NECAB3, HYCC2, TLK2, DDX60L, EXOSC9, FBRSL1, TECPR1, TBC1D15, CPXM1, PRKAG1, EXOG, RRAGD, CYP27B1, TIMM17A, CD163L1, ANKAR, AMDHD2, CEP57L1, BBS9, ZSCAN25, ERO1A, LSS, NUP214, PCBP2, TTC31, CORO6, EXO5, G6PC3, ZNF461, NPL, MUC16, ARPC2, PCK2, RUNX1, LIG1, CCT6B, NPIPB5, SLC44A3, FAAH2, ALDH3B1, SIGIRR, FKBP7, CRAMP1, B4GALNT1, NT5DC2, EXOC3, IP6K1, GABARAPL1, LRCOL1, ANXA6, NEK5, COL13A1, YAP1, PCYT2, TSLIG3A, ERBB2, ABCB6, EPS8L3, BAZ2A, ZNF789, KIAA0586, DBF4B, PUS7, POR, FCHO1, ZGRF1, CBX4, LMBR1, TOM1L1, CLK1, WDPCP, ZNF75A, LRCH4, PHF7, ANO9, RNF144B, ULK4, PRPF40B, KIF1A, EMC1, DUSP22, WDTC1, MAT2A, NME7, SLTM, SHMT1, TMEM106A, ITGB7, ZNF628, ACTR3B, OVGP1, NTRK2, YPEL3, GINS1, TVP23C-CDRT4, BCO2, RBM23, LRP2BP, VPS26B, CRELD2, ODF2, GCDH, ST6GALNAC6, FBXO44, LPIN1, SMC6, DNASE1, AP1G2, RAD52, ZNF143, VPS26C, CHID1, IBTK, CKMT1B, SRRM1, REPS1, ZBTB25, ABHD1, SGK2, PFAS, TUT4, ABCA1, CACNA1D, TADA2A, SETD9, MTSS2, IL24, E2F6, METTL26, BANP, IL12RB2, EIF2A, THSD1, TDRKH, DEF8, NOTCH3, TBL2, RAB15, HSD11B1L, KANK2, MIA3, GPHRB, CSF2RA, ATXN2L, CDK14, EHMT1, HDAC10, NACA, WHRN, C1QTNF12, IFT122, TRAPPC9, RHCG, NAB1, DMAC2, HERC2, EML3, CD151, EIF3M, FGF8, CHTF18, ARMCX2, SH3BP1, ASTN2, CREB3L4, BICD1, TRIM5, CNIH2, DSCC1, TANGO2, NDUFA10, DTNBP1, PDE4DIP, NBPF1, WDFY3, MKRN1, IRAG1, KLC2, TCEA1, HAPLN3, RPE, ZDHHC4, UPK2, ALB, PPM1A, POU2F1, ANKRD33B, NUDCD3, RPL3, KCNE3, PPCDC, FER1L5, DPH5, ITFG2, ZNF7, FTCDNL1, FGFR4, MMS19, PARPBP, ARMH3, KITLG, NCOR2, PTPA, PSTPIP2, TRAPPC6A, NUF2, MYL12A, KIAA1217, CNOT7, SEMA4C, DPAGT1, GUSB, GUCD1, FOXN2, TMX3, LUC7L3, RASAL1, RNF123, MCCC2, MBD5, SLC22A17, FKBP10, USP48, PPIP5K1, TLDC2, PGPEP1, FLNA, PDP2, DPP7, AASDH, CYTH2, DNAH14, MID2, METTL8, UPF3A, ENDOV, ZCCHC8, NAP1L1, FRYL, KLHDC4, CCDC148, DGKH, PLA2G12A, GRB10, RMP64, SUN1, COPB2, CPSF4L, MED16, QTRT2, SPOCD1, NSD2, PNPLA8, RAD9B, EDAR, NUCB2, SLC25A27, ILF2, RBM38, TMEM70, PWWP2A, CRLS1, B9D1, EDN3, ITGB1BP1, TCF3, FGGY, ZNF263, KLRK1, INO80C, MZF1, CYBC1, APOL3, MLH1, TEDC2, ESCO1, SMTN, PHYKPL, TYW5, RFX1, CROCC, OBSL1, PTPN21, NDUFC1, HPN, GKAP1, TBC1D5, PLS1, CELSR3, THBS3, PPP2R1B, SUPT6H, NONO, ZNF530, CPA5, NOSIP, DNAJB4, ANKRD10, SLC35A3, SMCO2, WNK4, STRN3, SPTAN1, RPS15, IL6R, POLR1C, F12, CEP95, RABL2A, CC2D2A, COMMD6, MTHFD1, NUP54, TMBIM6, TINAGL1, EPB41L1, CARHSP1, CPLX2, DMKN, SLC4A7, SCARB1, RAI14, IL4R, EBF4, ZNF695, PACRGL, ACOXL, TAFAZZIN, PAX8, NECTIN4, GIGYF2, CEP63, ZNG1E, HCFC1R1, DLST, DICER1, INPP5J, CDKL3, ARHGAP10, FAF2, RBM42, SEPTIN4, ZNF618, PBX1, CCT7, MTFR1, DOC2A, IP6K2, CSAD, USF3, NAP1L4, STX16, RNF170, ZNF45, ZNF232, PPP1R12C, RBM5, IQCK, ANKHD1, OCEL1, ABCB8, RBSN, RECQL5, URI1, DENND1C, DZIP1L, ZNF559, HELB, ZFAT, SPEF2, NEK11, MAP3K1, ARTN, MBTD1, BCORL1, DENND3, STAU2, MINDY1, BAG4, TK2, TMEM182, NHSL1, CCDC74B, RBMS2, ARID4B, CYP4F2, CNTROB, ZNF562, PFDN5, CREBZF, ST3GAL5, PABIR3, GRIP2, MRPS6, TNRC6C, NECAP1, CHD1L, PCNX2, PLEKHJ1, GSDMD, SLC25A32, RNFT1, ADAMTSL5, PCSK6, ATG2A, ZWINT, OBSCN, MRPL9, CAPS2, RRN3, GNAO1, KIF12, BTNL9, ASB1, SEPTIN6, PATJ, CEP250, BABAM2, MED23, IRAK4, CD82, GLS, CORO7-PAM16, CNOT1, COLEC11, ZMYM5, ZBTB20, ITGA7, M1AP, IMMP1L, RABEPK, CARF, USP30, COG7, SLC25A30, NUP62, ALKBH6, MARCHF7, EXOC7, SCN8A, INTS12, PRUNE1, SOS1, ZBTB37, PSME3, LIMS2, CFAP73, CLBA1, NLRP11, LYSMD4, HDLBP, ABLIM3, MAP2K4, PARD3B, ST6GALNAC2, RAP1B, RFFL, PSMD13, CNN2, TAF1, MRTFA, SLC3A2, DPP9, TBC1D10C, SYVN1, SNU13, LIN54, LEF1, SPATA20, TTC23, ATP2C2, TRMT1, CHMP7, CAP1, ATXN1, PTPN13, IQUB, SNAP23, PCBP4, PRG2, PHB2, WDR27, GRIN1, BMAL1, ERBIN, FAM86B1, DAG1, NSD3, DHX30, ZSCAN30, BECN1, EIF4E, ADCY9, PPP4R1, TACC2, P4HA2, EEIG1, PPP1R9A, NEDD4, ST3GAL2, CLCN6, ATXN3, LMBR1L, NEDD1, DCAF8, TIMMDC1, MTAP, TMEM161A, PLD1, PI4KB, TC2N, FIZ1, ZMYM3, LIAS, STK38L, RAB40B, MVD, SCAMP5, CEP72, HMGXB4, ADSS1, CENPE, CASP4, ZDHHC13, COL27A1, ABHD12B, TMPRSS4, TBCEL, ZNF30, TICRR, BCKDK, SLC17A7, TCF7L2, PAEP, IQCH, CNDP2, IL12B, EIF3L, MRPS28, DDX50, PLP2, RPS6KB2, RAB3IL1, ADGRL1, TMEM131L, CACNA1C, SIK1, OGG1, MAOB, HEMK2, FDPS, MPRIP, PSMD11, POLR1B, ARB2A, DNA2, NMU, TRPV1, ADGRE2, TMBIM1, SLC9A3, BTBD9, TBL1XR1, ADCK5, CRYL1, BCS1L, ZC3H13, STRBP, GTF2IRD2B, UBR7, ATP8A1, GLT8D1, TARDBP, SMUG1, STAP2, POT1, RBPJ, ZNF346, SLC5A6, ZNF138, PCBP3, RCC1, GCFC2, ZNF189, PALB2, STRA6, SREK1, RAB11FIP3, LAT, XRRA1, ZNF385A, SYNGR4, CTNND1, COPZ2, TMEM14B, ZNF140, SUSD4, DIAPH1, SYMPK, RPLP0, PATL1, TCTN1, RHBG, RNF19B, ARHGAP4, SLC10A7, ETF1, ZNF692, VSIG10, KIAA1191, BTD, ADSL, URB2, MTMR8, ISCU, MFAP2, SRSF11, HSH2D, XRCC3, NFIB, ABCB9, CDK7, AREL1, SLC4A3, LOC400499, UNC5CL, MIA, APLF, PRKX, BOK, MTMR3, TNC, MIMS1, MBNL1, ACYP1, MYO15A, MAP4, HIP1R, MCTP1, RWDD3, AURKA, ZBTB7B, ZNF215, SH3BP2, GPN3, CARS1, TTLL5, TPD52L1, PAQR6, FAM86B2, RPL22L1, FBXL4, METTL27, RNH1, SH3TC1, EVA1C, HAUS1, PRX, NT5M, CKLF-CMTM1, IFI27, INTS11, CCT2, ADGRG1, VIPR1, GPHRA, ZNF772, ANK2, SLC37A3, ERI2, NRIP1, DENND6A, MAN2A2, ZNF852, B4GALT6, DEPDC4, CFLAR, BCAM, MKI67, TTC39B, SLC29A2, ATP7B, SEPTIN2, RPGRIP1L, ADAP2, GYS1, RNF146, ALDOA, DRC8, JTB, KLRC2, NABP2, NR4A1, ARHGAP27, EEF1D, STK26, TIPIN, FHIP1A, MRPS18C, CREM, HIVEP3, ENKD1, DENND10, PATZ1, AZIN2, SPRY4, SYTL4, ACAP1, ESYT2, RMND5B, ATXN2, USP42, CERS4, NPEPPS, RBX1, ATP5MC1, GOSR2, CCDC32, SNRPE, ITPK1, ATRNL1, ZBTB21, TPGS2, KYAT3, FLII, ZNF248, LCOR, DNTTIP1, BCLAF3, IFT80, SMPDL3B, TEPSIN, MATCAP1, COL6A2, RAB22A, ACOX1, N4BP2, STAB1, ATP8B3, FAM228B, TCP11L2, IFI27L1, MACROH2A1, BCAP29, CPSF7, ZNF783, ALS2CL, CRACR2B, MIOS, RPS6KC1, MYRF, PACSIN2, SCML1, EME2, IGF2BP2, NKAPD1, NPM2, SLC66A2, HDAC6, CREB5, SCAP, SLC38A9, CEP164, SLC2A14, PHC1, TSGA10, MAOA, LPXN, ST7, TOP3B, SORBS1, ASCC2, PNPLA3, USP45, PRSS27, TNFSF13B, NCOR1, PLA2G4D, MST1R, PRMT2, CENPO, TRIQK, ZCCHC7, PRELID2, CPT1B, DLGAP4, TUBGCP5, NSUN7, EIF4A1, SYT7, EPM2A, UBXN11, MAP3K15, ZKSCAN3, FBXO25, PARD3, AFG1L, PLEKHN1, APTX, HROB, TATDN1, NLRC5, ARF4, TRPV6, HUWE1, EBF3, STPG4, DMGDH, SPAG5, PKD1, STK25, INVS, GABPB2, DCAF6, REXO5, DCTD, FKRP, DAGLB, HERPUD1, ACVR2B, PPP3CB, TMEM63A, YPEL4, SNX8, SFMBT1, OSBPL6, CCDC125, AMBRA1, TRNT1, ZDHHC16, GREP1, APBB2, SH3YL1, GAS7, CCDC92, TROAP, SLC25A26, TMEM192, HMGN3, ASAH2, ORAI2, AHDC1, MEMO1, TCIRG1, TADA3, C1orf35, CCT5, NFATC4, ZNF28, STEAP3, ZFP62, GGT5, CACNA1F, SRCAP, PER3, TRPC1, ROBO3, EBP, ANK1, SCMH1, UBE3A, CPNE1, TMEM200A, PHF3, DST, GARNL3, TOM1, KIF27, PPOX, AFMID, PIGL, ABL2, CACNB4, MTMR2, TMEM267, ANKRD11, DBN1, ADGRE5, CPNE9, WFDC3, CEACAM21, SPNS2, AKT1, NDUFAF6, ACSS2, JARID2, POU6F1, PROM1, DONSON, DNAJC10, ZNF611, DNAJC11, FYCO1, HMGB1, PSMC6, ILF3, OCIAD1, SLC25A35, RPRD2, RIN1, CRACR2A, TRMT2B, PAK4, GIPC1, SYT8, C21orf58, TBC1D32, ERI1, NR4A3, CLHC1, ABI2, SHF, U2AF1L4, CATSPER1, ARHGAP11A, MATR3, DOP1A, PRDM16, KIAA0319L, RAD18, PUS1, FBP1, PPP1R7, ITGAX, BRSK1, PLB1, ZNF226, ACAA1, RAP1GAP2, RAD51D, TTC13, WDR31, ZNF320, TOP3A, TRDMT1, USP8, EPHA10, AMPD3, CDC42SE1, CAMKK2, C11orf65, ZFYVE27, HNRNPC, LTBP4, YDJC, ZNF341, NCSTN, EIPR1, NFATC3, TCEA2, C4orf36, IGSF9, AKR1E2, NSUN2, GNB1, GABRA3, CHMP4A, GPRASP3, TCOF1, TXNRD1, BCAT2, PABPC1L, CEP170, SRSF5, KCNMA1, ARHGEF7, ALPK1, RAPH1, PPM1J, HADH, ZBTB49, ZNF35, SLC25A43, TEAD2, LRRC23, MFSD8, ERCC1, RLBP1, IL15, UBA7, TOM1L2, TCTN2, NPHP1, NDUFB2, RAP1GAP, TET2, ZFAND4, PSMC5, KTN1, ARHGAP9, SFXN2, DYM, TRPM2, AP3S1, ATP11A, ZNF483, SLC39A11, TBC1D9B, PEAK1, CYP4F3, NFATC2, PIAS3, TMEM139, CPLANE2, PLA2G7, MLLT10, TRA2A, DNM1, ACADVL, PLPP1, NKD2, MTRF1, RAPGEFL1, ZNF518A, VPS29, GLB1L2, OSBPL8, CSRNP2, SMG7, NBPF9, TUSC2, EPS8L1, CDK20, ASIC1, RASGRP2, TTYH3, TSLIG1, THAP6, SPTSSB, TERF1, PRKCSH, DNMT3A, MRPL55, ODAD4, OGDHL, MYO5A, ZDHHC7, CYRIB, TPP2, DHDDS, MT1X, PLA2G4B, MCTP2, ERC1, PFKM, CLK3, POMT2, TIMM50, LRRC46, MPG, HSF2BP, NAA16, ZNF383, TCEAL1, ICA1L, AGBL2, JADE1, NELFA, HAGHL, MAPK8IP3, USP28, PPRC1, ESPN, KLHL8, FKBP2, PML, TUFT1, SIL1, DGLUCY, NBPF8, SPEG, USP54, ZNF10, CUEDC1, ZNF674, SEPTIN1, PHF11, COL6A5, PACC1, DMXL2, SLC6A6, RUFY2, AANAT, RPL37A, SLC4A8, MROH8, FBXW5, CFAP44, KANSL2, CCDC88A, BAHD1, STK33, NOTUM, POLL, TMEM116, PAM16, TIA1, ZNF202, SLC25A17, SLC71A2, PIK3R6, RIOK3, MTIF3, FAM177A1, SEPTIN10, SLC29A1, CHMP1A, ISOC2, APBB3, OTUD5, KRT7, NDUFS1, MOGAT3, PRPF39, MECR, HPS5, KCNAB2, MADD, SEMA6C, DNAAF5, SLC12A8, CCDC14, ZBTB38, WASF1, TM7SF2, FSTL4, PRR5L, INTS15, AGTRAP

Column: mmc5.xlsx-AS_events_s2_vs_s1-Unnamed_1
Caption: Table S5
Genes (1885): SLC2A14, POFUT2, SNX10, ATG7, DNM1, PRKCG, SEMA4C, CCDC57, WDR47, GUCD1, NTAN1, DNAAF5, THSD1, SRGAP3, RPE, NT5C2, DNAH14, TBC1D15, GARNL3, FIZ1, PABPC1L, CRACR2B, KCNH3, DYSF, CDK14, ARHGAP32, ENDOV, NFATC4, PLEKHB1, PLA2G4B, BCKDK, C21orf58, POLR1B, TADA2A, STAP2, PBX1, URI1, CHCHD6, KMT2E, DAGLB, TBC1D10C, ASB1, MCTP1, FKRP, NACA, LYSMD4, RGL3, RAD51, RNF38, CLHC1, ZBTB20, KRT7, APTX, HERC2, ZNF789, ATP5MC1, EEIG1, MOK, ERP44, SREK1, RAP1GAP2, SLC4A8, NF1, ACSS2, SLC3A2, CYP27B1, TBC1D9B, TRIM66, TTYH3, CALB1, FLT3LG, MECR, MID2, ACADVL, APBB3, HAT1, ZWINT, MAP3K7CL, SLC37A3, TRDMT1, SFXN2, KIF1A, PLB1, MAPK8IP3, WHRN, RUNX2, KSR1, CREBZF, CCDC125, ING4, MIPOL1, PATL1, SRSF5, WDR27, SYMPK, ZMYND8, ATP8A1, ZNF341, MINDY1, PSTK, M1AP, RSRP1, IQCH, UBA3, DLD, CORO7-PAM16, MYEOV, SLC29A2, ATG9A, STAMBPL1, SMG7, ARID4B, SCARB1, ZNF226, UBE2V1, GIPC1, DRC4, ABCD4, DGKA, TSGA10, SLC12A8, SYT8, COLEC11, ZNF530, MYO5A, TSNARE1, STK26, RETREG3, DUSP22, SLC5A6, NAB1, BCO2, TIRAP, TRAPPC6A, ZFX, ARK2N, STARD9, FGF8, KLHDC4, USP8, MATCAP1, MPPE1, TMUB2, RPS3, ZBED1, ZCCHC8, GNAO1, LRPPRC, PORCN, TMEM116, PRDM16, VSIG10, APOL3, ZNF410, VPS26B, RHBDL1, OVGP1, EEF1D, RBSN, TPM2, TRIM5, CYP4F2, RASGRP2, PDLIM2, ZSCAN25, TCF3, ATG16L2, SLC17A9, EBF3, SMUG1, RABGEF1, EVA1A, DNAJC10, DOC2A, SNAP25, NEIL1, MYL12A, PRR5L, SIK1, NBPF1, PCNX1, FHIP1A, NRIP1, RIPOR1, HMGA1, POLL, CEACAM19, ITFG2, GATD1, CHTF18, VPS26C, NSD3, SCAP, FGD3, AREL1, EXOC3, SLU7, ARMCX4, PLEKHH3, FYCO1, SORBS3, CNTROB, DGKH, ADAP2, SRRT, P4HA2, FLOT2, XAF1, NRG4, OGG1, WT1, PHB2, KCNE3, NMU, ZNF462, ZNF628, LAT2, DRC12, CARF, SFMBT1, TMEM182, APEH, CACNA1C, PEAK1, NUDT17, MRPL43, PRELID2, SUN1, PARPBP, ANKRD11, SBF2, LCA5L, R3HDM2, FRYL, LRCH4, ADAM15, ESCO1, ADGRB2, SLTM, ARHGAP4, LCOR, ASAH1, WDPCP, MR1, PDE1B, FUBP1, AMT, PACC1, BOK, PCK2, HERPUD1, XRCC3, RPS6KB1, CHMP4A, SLC71A2, BOD1L1, MUC1, DPH5, ZNF782, GLS, DZIP1L, GEMIN4, SLCO4A1, MIOS, DHX30, ZNF248, PACRGL, RPL22L1, PCBP3, TTLL13, MROH8, NOSIP, UBAP2L, BRSK1, CAST, SCML1, CARMIL2, PPM1J, EMID1, ATP9B, UBE2J2, CCDC74B, TCTN2, PHF1, RPRD2, MAT2A, LSS, CUX1, TXNRD1, HPN, ARMC10, KANSL2, DIAPH2, PATJ, TRPV6, BCAM, FAXDC2, MDM2, PIAS3, NECAB3, CKLF-CMTM1, LIG1, BPGM, HEATR6, CTSB, NCKAP5L, DMPK, SPTAN1, PFAS, DBN1, FAM228B, TRAF3, RNH1, ZNHIT1, CENPT, ZNF483, HDAC6, AHDC1, ZNF232, RAD51AP1, ZBTB25, ZBTB49, EBP, GAS7, SDR39U1, JTB, FLII, MED13L, TBL2, BTBD2, PRPF39, CPSF7, ST3GAL2, SCRIB, ASTN2, INTS12, PRUNE1, IL24, PGPEP1, UNC5CL, USP48, TOP6BL, GINS1, ARHGEF7, ABCB8, SSBP3, SAA1, TRIM16, ST6GALNAC2, CEP162, CNOT7, FSTL4, HMBOX1, EPB41L1, GLS2, E2F6, RGS5, TASOR2, NUMA1, RGMA, SNX8, VWDE, MLPH, FANK1, RFWD3, PPP6R3, INO80C, LMBR1, UBA7, TAF1, YDJC, MST1R, POMT2, IL12RB2, ZNF189, ULK4, CFAP69, ST3GAL5, FIP1L1, FBXO38, KTN1, ZNF839, MADD, TIPIN, TRPV1, GABRA3, NR4A1, UPF3A, NPEPPS, LOC102724594, IFI27, C2orf92, LAG3, RBPJ, RIOK3, CD82, CEBPZOS, SPIDR, NCOA3, AP3S1, MRPL55, ZC3H8, AFTPH, SLC25A10, NAB2, FBRSL1, NRL, SLC39A11, RIN1, ZNF493, WDR73, DNAJB4, ST3GAL3, MRPL9, MMS19, CPA5, OCIAD1, MAP2K4, COL16A1, KMT5A, PSME3IP1, EDAR, SYTL4, BBS9, COPB2, ARHGAP10, IL16, RPGRIP1L, ZNF674, TTLL9, ENTPD8, MYRF, ACSL6, TECPR1, CREB3L4, TUFT1, FCHO1, MIA, DHDDS, MAP2K3, SRRM1, CNTNAP3, ACBD4, MFSD8, RNF146, SAMD4B, DCLK2, TNRC6C, KRT15, GRHL3, NECTIN4, TBL1XR1, FBXL4, HMGN3, EEF1AKMT3, ATP2C2, CLK1, EIF4E, RTF2, KCNMA1, EPSTI1, DEF8, SPEG, AURKA, TTC23, ABHD1, POLK, PARP6, SZT2, CDK16, AGBL2, SRCAP, SLC25A17, GLB1L2, WFDC3, ST6GALNAC6, RPLP0, ZMYM5, UNK, RFT1, SEC31A, ASCC2, SLMAP, SLC38A1, PRKX, CHMP1A, PCBP2, F12, MTHFD2L, PCBP4, CLEC4M, TMPRSS4, MCTP2, PPP4R1, RMND5B, GPATCH8, CRLS1, RCAN3, MMAB, EVPL, TBC1D7, GSDMD, PNPLA3, LCN10, DLG1, PI4KB, ZNF7, DBF4B, TOP3B, RAD51D, GUK1, TYW5, BAHD1, ZNF254, RMP64, NSD2, LTK, ZNF317, PTPA, RNF213, SYNE4, PNCK, NDUFAF6, TMEM176A, COPZ2, ZNF461, HMG20B, SLC25A32, SPMIP5, CIZ1, NUP62, CEP290, PIGA, B4GALNT1, LGI4, XRRA1, C1QTNF12, RHCG, MPP2, TPD52L1, EFHC1, ABLIM2, HCFC1R1, TNS3, OSBPL3, GGCX, C14orf93, HELB, ODF2, LIPE, THAP6, TTC31, ZMYM3, ACTR3B, CRAMP1, CSAD, CDKN2A, RABL3, HSF2BP, DNMT3A, OBSL1, MCCC2, CDKL2, SIL1, NAA16, GCDH, ZBTB44, DRC8, RACGAP1, IQUB, CARHSP1, STAT2, ENOSF1, NCSTN, TANGO2, CD44, ABCA1, BABAM1, TERF1, KANK2, TSLIG3A, SERPINA1, YPEL3, ZNF692, IRF7, LTB4R2, U2AF1L4, ARTN, CACNB1, FANCI, BBS1, TCF7L2, ADAMTS7, ANKRD33B, COASY, RASAL1, SH2D3A, GTPBP1, MEIS2, STRA6, CNIH2, HAP1, ZNF708, CIBAR1, EDN3, DNHD1, CDKL3, SLC25A39, ZBTB37, PCSK6, RUFY2, EIF4G1, ATP11A, CARNS1, TEX264, VPS29, USP30, NR4A3, GPR137, BICD1, COG7, CRYZL1, PFKM, SNRPE, PSMC3IP, CPXM1, FLVCR2, METTL27, ITGB7, TACC2, IL12B, TROAP, CEP72, CYTH2, ADSS1, INPP5J, ARL13B, OAT, ALB, TRMT2B, ESAM, SPOP, STX16, MAOA, CLCN5, MROH6, MVD, MZF1, CNEP1R1, PLCB4, MEGF6, ACOXL, NUP54, CREB5, PARD3B, DIAPH1, SYTL1, ADGRG1, NAT1, MBD5, PLA2G4D, LSM14A, RTBDN, GCFC2, CCDC77, DCAF6, KATNIP, SLC25A35, POT1, CCM2L, LYPD6B, BPTF, INTS11, CASP4, PSTPIP2, RECQL5, BCAP29, SFI1, TSPOAP1, GABPB2, DMTN, DOCK6, RAP1GAP, MIA3, SLC44A3, MTIF3, LIAS, HEXD, AMBRA1, ZNF121, ZBTB14, FAM221A, AMDHD2, JAML, FANCL, CORO6, IKZF4, TCOF1, CENPE, SLC17A7, BCAT2, DENND10, TOGARAM1, CDK20, BCL2L13, COA1, TRNT1, FBP1, TTC8, ATG2A, CEP95, PLD1, RAB15, HMGXB4, CCT6B, RELA, CLIP1, FBXO25, CATSPER1, CEP164, ALDH3A2, MIF4GD, PPP3CB, CCDC191, IFTAP, RPH3AL, TCP11L2, SLC16A6, MTMR3, ABCB6, POLM, TMEM14B, CKMT1B, CCDC188, HMGB1, ICMT, ZNF274, ATP6V1B1, DISC1, DENND2B, NSUN2, COMMD6, CAMSAP1, DDX50, PILRB, PDK1, USP45, WDFY3, YAF2, DPP7, COL13A1, TCTN1, PLA2G12A, ZNF35, EYA3, REPIN1, NPHP1, GATD3, TSLIG1, HNRNPC, ACP1, CDHR3, C1orf35, ABCB9, SELENOP, RNF170, CD8A, ZDHHC13, ARMCX5-GPRASP2, SNRK, UPK2, CLDND1, IP6K1, EIF3A, ABCG1, PTK2, CPNE9, AASDH, ZNF234, EPS8L3, ZFP62, QTRT2, ZNF155, TMBIM6, SUPT20H, SNAP23, RFFL, RACK1, ZNG1E, PRKCSH, YAP1, ZNF780B, RNF19B, CNOT2, DPP9, ZGRF1, MTSS2, SEMA6C, NME7, ANKMY1, PSME3, ARF4, CACNB4, CYP4F3, TIMMDC1, BAIAP3, KLRC2, LTBP3, PAQR6, CROCC, TKT, TATDN1, RER1, PPP1R9A, PTBP2, ABHD12B, MICAL1, MPHOSPH8, BCORL1, ALDOA, NABP1, MBTD1, RCC1, NSMAF, INTS15, FAM86B2, ALPK1, STPG4, TIAM2, INPP5K, ARMCX2, ALS2CL, DNA2, TDRKH, C4orf36, PYM1, ORAI2, GRIN1, HNRNPH1, EXOSC9, SCAMP5, CAPS2, SYNGR2, ATP2C1, SCMH1, DYM, CNN2, CAP1, PSMD11, CDKL1, KLHL8, NECAP1, GPAT2, RAP1B, DNAJC17, RAB11FIP3, LMF2, ELMOD3, FXYD6-FXYD2, C2CD5, TMEM106A, ST3GAL6, ARHGAP9, CAPN8, FAM177A1, ZNF691, SPNS2, PHACTR4, TVP23C-CDRT4, SPIN3, OPTN, MTRF1, ISCU, ATXN2, TMEM39B, PCSK4, GSTO2, MUC16, NCOR1, PLA2G7, SPTSSB, HSH2D, SIGLEC6, RPS6KC1, METTL8, KITLG, ATP8B3, NTRK2, ZNF749, EIF2A, CUEDC1, PIWIL4, RRN3, ZBTB7B, TEDC2, HAPLN3, SLC9A3, COBLL1, LARP4, DDX46, SCAPER, CARMIL3, ITPK1, AP1G1, AGTRAP, CEP170, NELFA, NME4, FAHD2B, PALB2, MKRN1, SDCCAG8, GPHRB, CANT1, TICRR, KIAA0319L, PRDM5, ACBD5, ERI2, RC3H2, LAT, CEACAM1, SLC9A5, HIVEP3, MLLT10, ACACA, GSTM4, CELSR3, RASSF4, BTBD3, USP54, PIGL, EHMT1, RAI14, MST1, PLEK2, ZDHHC7, NFATC3, AFDN, MCEE, PHF11, EPOR, RANGAP1, SLC4A7, FKBP10, STK25, CCDC32, TC2N, PRPSAP2, ZNF772, EIF3M, SIGIRR, ANKRD10, ZNG1B, FAM13A, GTF2H1, NBPF9, IQCK, ANXA2, RASGRF1, LIMS2, TMEM192, CDR2, APAF1, NEDD4, GPHRA, MED15, ALDH3B1, ADCK5, CTNND1, SPOCD1, INVS, TIMM17A, PPP1R1C, CACNA1D, NT5DC2, ZNF783, OTUD5, CXXC1, ACAP1, SHROOM1, CCDC120, ETF1, MTFR1, GALNT11, IKBKG, PPP2R1B, CSF2RA, RELCH, CUTC, AP1G2, USP53, FAM86B1, BAG4, PAFAH2, MTMR2, FER1L5, NONO, ESYT2, GRB10, JARID2, AMPD3, B4GALT6, SPEF2, METTL23, DDX42, CCDC138, DENND6A, NR4A2, GPCPD1, PCYT2, ANK2, ZFAND4, DMXL2, ATP7B, DCAF8, UHRF2, CD163L1, MISO1, TMEM161A, LRRC23, CTCFL, SCGB2B2, MYNN, WNK1, DPH7, HYCC2, CEP57L1, HUWE1, CELF1, B4GALT3, NOTUM, PPCDC, TUSC2, BTNL9, N4BP2, PISD, NFATC2, STK38L, KLC2, SLC68A1, EXO5, JOSD2, IL4I1, TOP3A, PRG2, PAEP, CSRNP2, ZNF736, WNK4, RNF123, STRN3, NKD2, STX17, SHKBP1, FBXW5, NBPF8, ELF2, PAM16, TMEM70, FAM131B, FAF2, SPAG5, CCT5, NBPF12, MEMO1, RAD9B, ATOSB, SH3BP2, DMAC2, GLI4, TLK2, TBC1D32, NHSL1, NF2, ERCC1, NDUFC1, DPY30, PPOX, RNF167, FAM3B, RAB40B, IMMP1L, CACNA2D4, CPT1B, MED16, ANK1, STAB1, TNFSF13B, CDC42SE1, EXOG, CCDC88A, GOLGB1, AKR1E2, NUDCD3, NEK11, FDPS, PPRC1, RCHY1, SLC4A3, TMEM147, KLRG1, CERS4, COL27A1, TFF3, PRSS27, SH3BP1, SPATA6, TBC1D5, SLC38A9, PLEKHN1, SGK2, NAA40, TLE3, BAZ2B, BECN1, SETD9, RPL3, CS, RUNX1, SMARCD3, SS18, TIMM50, KCNAB2, PPP1R14D, MOGAT3, EMC1, AZIN2, PGAP3, LIN54, GATAD2A, CEP250, SMPDL3B, OGDHL, ATRNL1, LRRFIP1, DOP1A, NDUFA10, DOCK11, SOS1, DST, ZNF140, ARIH2, ZDHHC16, NDUFB2, ANO9, GAPVD1, ZNF138, GLCCI1, CHMP7, ROBO3, ACVR2B, CPSF4L, TMEM230, SYNRG, CKMT2, GANAB, CRACR2A, TMEM43, UTP4, ZNF263, SORBS2, KIF27, OTUD3, TRAPPC9, TMEM255B, MACROH2A1, CFAP96, LASP1, TET2, ALKBH5, UBR7, ABHD6, ZDHHC1, SLAIN1, TMEM139, DNASE1, PABIR3, IFI27L1, DNMT3B, SOCS7, ERLIN1, FTCDNL1, NDEL1, IL15, TBCEL, ZFP30, RAB3IL1, NDUFS1, KLRK1, GPN3, TULP3, DENND3, TH, UBE3A, SHMT1, TMCO4, NLRC5, MIB2, SMC6, ARHGAP27, PLP2, NPIPB5, RAPGEFL1, NBPF26, TPGS2, CD63, DALRD3, KMT2A, PPP1R7, ZNF2, ACSL4, HADH, SCN8A, KIAA1217, ATG4D, GUSB, ABL2, BROX, HAGHL, MTERF4, RNF121, PSRC1, KIAA0586, LRRFIP2, IGSF9, SUB1, POU6F1, ANKRD29, ADSL, MT1X, ILF3, NUDT13, SUSD4, DSCC1, WASF1, ZNF346, SLC22A17, PLEKHJ1, PAM, PKD1, POLR1C, TRPM2, GPR155, RNFT1, NSF, CFAP44, ODAD4, PALM, ATXN2L, IL15RA, LUC7L3, IP6K2, FGGY, SMTN, CLOCK, ANXA6, CTSA, IGF2BP2, PHYKPL, ARPC2, GAK, ZNF215, COL6A2, DPP3, YPEL4, DONSON, ZBP1, CCDC148, PPP4R4, ARHGEF11, CDCA3, NUCB2, SMARCA2, ZFYVE27, VOPP1, NAP1L1, TNC, SYTL3, NYAP1, EBF4, DMGDH, OGFOD2, ERBB2, GKAP1, ZNF160, BMAL1, MGA, LEF1, SMARCC2, GOSR2, RHBG, RPS6KB2, USP42, FLNA, FAAH2, GALK2, GGA3, C11orf65, GGT5, MFAP2, PRKRA, NME6, DGLUCY, NT5M, ZNF618, TFDP1, DYRK4, TMEM267, HDAC10, NUF2, NFAT5, DENND1C, CAPN15, ZBTB38, PTPRH, DUSP19, RAET1G, DCTD, PFDN5, GRN, ZNF143, NEDD1, NUBPL, CRELD2, CNDP2, CCDC14, MTMR8, NCOR2, HROB, ZNF419, HSF4, CATSPER3, UBE3C, ABCB4, BMAL2, ACAA1, CAB39L, NUP214, CD151, ZNF385A, HSD17B4, SLC66A2, ERO1A, HPS5, MYH7B, LARP1B, ZNF320, ZNF185, KIF12, ABI1, ISYNA1, SLC10A7, ALKBH6, PDPR, FOXN2, MCM8, ESPN, ANKAR, ZFAND5, CDK7, APLF, TDG, POR, AKT2, WDR90, TMX3, ERI1, SLC25A26, DRC3, RPL37A, ZNF860, SYT7, ZNF611, ZNF561, CYBC1, ZSCAN30, ARMH3, LRRC46, NOTCH3, USF3, ALG13, TUT4, PROM1, RAB3GAP1, AURKB, FAM193B, PPP2R5C, PSMC5, RHBDD1, ABHD11, STEAP3, CFLAR, RFX1, RBM38, MRPL42, CEP63, PRMT2, BCLAF3, STAU2, RBX1, LRCOL1, COL9A3, TMEM131L, BUD23, ADCY9, EVA1C, DLGAP4, CCNE1, PLAG1, POLR2J3, TMEM44, TMEM200A, PUS1, TMEM120A, ARHGAP11A, MIMS1, RAPH1, BIN1, THBS3, CNOT8, SLX1B, PARD3, METTL26, GLT8D1, MBNL2, CLBA1, AFG1L, DDX60L, RBFOX2, MRPS18C, UMAD1, SUPT6H, TRPC1, DAG1, TNK2, RPS6KL1, EPS8L1, C4orf33, HIP1R, NEK5, OSBPL8, FHOD3, SLC20A1, TARDBP, PPARA, SYNGR4, ITGAM, PHRF1, PLK3, PML, CC2D2A, PPFIA3, MPG, ZCCHC7, PRDX5, PPM1A, PBX4, BTBD9, PITPNM2, MYO1B, KLHL24, PLAGL1, ZNF333, MNMIP1, SLC6A6, WIPF2, TRA2A, PDE4DIP, PRKAR1A, ERBIN, WBP1, PDPK1, WDR31, TMEM52, CEACAM21, CBFB, FAXC, TCEA1, CENPO, LMBR1L, XPO6, TCIRG1, MAP4, CMKLR1, IBTK, ZNF562, SIRT7, RTN2, GTF2IRD2B, DSC2, SPATA20, OBSCN, CPNE1, IL6R, ATXN3, TM7SF2, GPRASP3, LPIN1, RBM39, CYB5R5, DNTTIP1, SELENBP1, PATZ1, CLTCL1, VEGFA, RUVBL2, CCNYL1, OSBPL6, B9D1, MARK3, NT5DC4, ASNS, SLC25A27, NHERF2, ANKHD1, ADGRL1, CLK3, EPM2A, ST7, PCNX2, ST6GAL1, TOM1L2, PER3, POU2F1, PROCR, PFN4, NUDT7, CBX4, DPAGT1, APBB2, ZNF276, HDLBP, G6PC3, TLDC2, PDP2, CREM, MAPK11, MTAP, MLH1, TPCN1, TCEAL8, MRPS28, MON2, PHF14, CMC2, CPLANE2, ZNF383, CCNI2, TARBP2, ANAPC5, PSMD13, MBNL1, TCEAL1, JAG1, RABL2A, TMEM218, PHF7, PSMC6, BTD, SPATS2, PSMA4, NPM2, PAK4, ARFGAP2, TEAD2, SREBF2, UBXN11, TMEM63A, ZNF518A, SHF, RAB22A, ISOC2, COLGALT2, DMTF1, ZNF133, GNB1, SH3TC1, ZNF852, STRBP, RPS15, IRAK4, HAUS1, MYO15B, ITGA7, SORBS1, TRIP10, IFT122, SYVN1, CCT2, PLPP1, MRPS6, DEPDC4, MAP3K1, CFAP73, KIAA1191, CARS1, SLC25A43, BANP, CRYL1, PRPF40B, TRERF1, EZH2, ZNF75A, PEAR1, ZCWPW1, BCS1L, TJP1, PAX8, FKBP2, ANKRD13A, NAA20, PSPH, ADGRE2, EME2, FXYD3, IL4R, RAD18, PLS3, ZKSCAN3, PUS7, DMKN, ZFAT, DUS4L, EPHA10, BAZ2A, NCAM1, TINAGL1, EXOC7, NLRP11, KYAT1, MTHFD1, ESYT3, SLC35A3, SERGEF, PTK2B, JADE1, ZNF45, GRINA, PPIP5K1, ZDHHC4, COL6A5, SPRY4, PWWP2A, ZC3H13, CCDC92, CAMKK2, CNOT1, MPRIP, PIK3R6, SH3YL1, FGFR1, MYL6, SANBR, RBMS2, GRIP2, ENKD1, INTU, CCDC91, CHID1, MAPKAP1, PRX, ZNF695, MKI67, ADAM22, CFAP61, OFD1, RUFY1, TCEA2, GRM4, TMBIM1, NDUFAF2, RFC5, CACNA1F, TOM1L1, TUBGCP5, ZNF778, MATR3, GSN, EML3, RLBP1, GALNT6, STAG2, GSR, AFMID, BTN2A2, TGFBR1, TTLL5, ZNF559, CDK11A, STK33, ANKRD36B, PAX5, MUS81, KIF9, RNF144B, HEMK2, HSD11B1L, ASAH2, FGFR4, TTC13, SLC30A4-AS1, TATDN3, PPP1R12C, PLEKHA4, NKAPD1, NSUN7, TRIQK, ADAMTSL5, WDTC1, FLNB, ZNF816, SLC7A7, ADGRE5, IZUMO4, KLK10, ASIC1, PHLDB1, C6orf52, ICA1L, EIF3L, PRR5, AANAT, MYO15A, MAP3K9, GIGYF2, ZNF10, SERF2, ARB2A, ZNF28, RWDD3, RARS2, NFIB, IRF3, AP2M1, EIF4A1, LRRC37B, MRTFA, ESRP1, COPZ1, RBM42, MRPL47, IFT80, C20orf96, MAOB, CCT7, CATSPER2, NIPSNAP2, SIMC1, PPM1K, TK2, CLDN15, ITGAX, ELOVL1, URB2, ATXN1, ABTB1, DLST, LETM2, ILF2, CLCN6, WARS1, MAN2A2, ZNF791, TADA3, TOM1, HIPK3, FKBP7, HYAL3, NUP98, TTF2, GABARAPL1, RRAGD, ZNF615, PHF3, GREP1, REPS1, PLXNB2, UROS, SAMD4A, NAP1L4, DNAH1, BOC, PHC1, ABI2, PTPN13, ADGRG2, POLD1, SLC25A30, ASXL1, MED23, OCEL1, CHRNB4, TIA1, NSRP1, ZBTB21, EI24, ZNF711, ADAM10, RAD52, ERC1, DICER1, HNRNPA2B1, BRPF3, ESM1, TRMT1, NPAS2, TSFM, ITGB1BP1, USP28, RIPOR3, IRAG1, IGFN1, PLS1, ABLIM3, GGA1, KLHL23, ZNF266, TOP1MT, FBXO44, ACOX1, TFAP2E, AOPEP, CYRIB, CFAP119, TEPSIN, RBM5, CEP131, PACSIN2, NAPEPLD, SLC29A1, MAP3K15, CCDC171, SMCO2, LTBP4, DNAJC11, PARP16, ZKSCAN5, COX6B2, RABEPK, TTC39B, SPAG9, RBM23, PKD1L2, NABP2, PTPN21, CD22, BABAM2, LRP2BP, VIPR1, AKT1, METTL21A, ABCC10, KCTD17, QKI, LPXN, PRKAR2B, KAZALD1, DOCK1, EIPR1, DBI, PABPC4, KYAT3, DTNBP1, ABHD5, TUBD1, ZNF30, PNPLA8, B3GAT1, NPL, TPP2, KCNG1, KLC1, GYS1, CHD1L, PPP6R2, SRSF11, SLC67A1, ACYP1, MTRF1L, CPLX2, PRKAG1, SNU13, ZNF202, VPS33B
